Paper: PMC12819441 (part 3 of 9)
Gene lists read by software from the paper's tables and supplementary files (Rummagene). Names were converted to human gene symbols, whatever the organism studied; row order is not kept.

Column: 10238_2025_1985_MOESM1_ESM.xlsx-Table_S9-Table_S9_MAGMA_analysis_of_RA_with_information_from_GTEx_v8_data
Genes (1063): AASS, ABCF2, ABHD16A, ABI2, ABR, ACE, ACKR2, ACRV1, ACSS3, ACTN1, ACTR3, ACTRT3, ACYP1, ADAM19, ADAM7, ADD3, ADGRE2, ADPRHL1, AFF3, AGAP1, AGMO, AIF1, AKAP13, AKR1C1, ALDOA, ALOX5AP, ANKAR, ANKEF1, ANKRD1, ANKRD13C, ANKRD55, ANKRD61, ANO5, ANP32A, ANTXR2, AP4B1, APBA1, APOA5, APOM, APRT, AQP2, ARCN1, ARFIP2, ARGLU1, ARHGEF10L, ARHGEF17, ARHGEF39, ARHGEF4, ART1, ASL, ASNSD1, ASPHD1, ASPM, ATAD2B, ATF6B, ATF7IP, ATG4C, ATP2A2, ATP5PO, ATP6V1G2, ATP6V1H, ATRNL1, ATXN1, ATXN2, B3GALT4, B3GAT1, BAG4, BAG6, BAIAP3, BANP, BARHL2, BAZ2B, BCAP29, BCL2L15, BCL2L2, BCL6, BEND4, BHLHE41, BLK, BLVRA, BORA, BPIFB4, BRD2, BRD7, BROX, BSND, BTBD16, BTBD8, BTG2, BTN3A1, BTNL2, BZW1, C10orf88, C11orf21, C14orf180, C17orf67, C1GALT1, C1QTNF8, C1orf185, C1orf21, C2, C20orf96, C22orf23, C2orf15, C2orf76, C4BPA, C6orf47, C9orf57, CAAP1, CACNA1D, CACNA1I, CACTIN, CADM4, CALCOCO2, CALU, CAPN10, CAPN7, CAPNS2, CAPZA1, CARD14, CBLB, CC2D2A, CCDC107, CCDC110, CCDC149, CCDC38, CCDC54, CCDC63, CCDC88B, CCHCR1, CCNJL, CCR4, CCR9, CD302, CD40, CD44, CD72, CD83, CDADC1, CDC14B, CDCA8, CDCP1, CDH18, CDH6, CDIPT, CDSN, CDT1, CEL, CELF4, CENPA, CENPL, CEP57, CFAP206, CFAP77, CFB, CFI, CHCHD4, CHEK1, CHMP4A, CHMP4B, CHPF2, CHRD, CIAPIN1, CIBAR1, CIMIP2C, CINP, CLCN2, CLDN18, CLDND1, CLEC3A, CLPB, CLSTN3, CNBP, CNPPD1, CNR1, CNTLN, COA1, COA5, COG5, COL12A1, COL18A1, COL22A1, COL7A1, COPRS, COQ9, CORO1A, CPLX2, CPNE9, CRB1, CRB3, CREB5, CRELD1, CRLF3, CRYBA1, CRYBB2, CSHL1, CSNK2A3, CSNK2B, CSRP3, CTDSP1, CTLA4, CTNNBL1, CUBN, CUZD1, CYP21A2, CYP27A1, CYP4F2, CYP8B1, DACT3, DARS2, DAXX, DBNL, DCAF10, DCAF11, DCLRE1B, DCT, DCTN6, DDX31, DDX39B, DEFB119, DEFB121, DEFB123, DEFB124, DEFB134, DEGS1, DENND4C, DENND5A, DERL2, DGAT2, DGKE, DGKQ, DHX33, DIAPH1, DLGAP1, DNAI1, DNAJC15, DNAJC21, DNASE1, DNHD1, DNM3, DOC2A, DOCK4, DOK4, DOP1A, DPH7, DPP4, DPY19L3, DRD2, DTX4, DUS4L, DUSP13B, DYNAP, DYNC1I2, EBLN1, ECI2, EDARADD, EDEM3, EDIL3, EFCAB3, EGR2, EHMT2, EI24, EIF2AK1, EIF2B2, EIF4E1B, EIF4G1, ELAVL2, ELOVL1, EMC3, EMC9, EML2, ENHO, ENTHD1, ENTREP1, EPB41L4B, EPHA8, EPM2AIP1, EPPIN, EPPIN-WFDC6, ERAP1, ERAP2, ERCC6L2, ETV3, EVPLL, F2RL1, F2RL3, FAAP20, FAM135A, FAM167A, FAM217A, FAM228A, FAM228B, FAM24A, FAM24B, FAM53A, FAXC, FBN1, FBXL22, FBXL5, FBXO28, FBXO40, FCAMR, FCN2, FEZ1, FGGY, FILIP1, FITM1, FKBP1B, FKBP3, FKTN, FOXE3, FOXP2, FREM2, FSD1L, GADD45A, GALNT11, GALNT2, GALNT4, GALNT9, GALNTL6, GALR1, GARIN1A, GAS7, GATA5, GDPD3, GH1, GIMAP7, GIMAP8, GIPC3, GJA3, GJA9, GJD2, GLB1, GLDC, GLI2, GLT8D2, GNAZ, GNB4, GNPTG, GOLGB1, GPC1, GPC6, GPN3, GPR153, GPR75, GPRC5A, GRAMD2B, GRHPR, GRID2, GRIP1, GRK4, GRK7, GRM5, GSR, GSTM2, GSTP1, GTF3C5, GTPBP4, GULP1, H2BC5, HASPIN, HBG2, HDAC3, HDDC3, HDGF, HELB, HEMK1, HERC1, HERC2, HIBCH, HIC2, HID1, HILPDA, HIPK4, HLA-B, HLA-DMA, HLA-DMB, HLA-DOA, HLA-DPA1, HLA-DPB1, HLA-DQA1, HLA-DQA2, HLA-DQB1, HLA-DRA, HLA-DRB1, HLA-DRB5, HM13, HOMER2, HOXA13, HPN, HRK, HS3ST1, HS3ST4, HSPA12B, HSPA1A, HSPA1L, HTR5A, HTR7, HTT, HYI, ICAM3, ICE2, IDH3B, IDUA, IFI27, IFI27L1, IFNG, IFT38, IFT46, IFT74, IGFBP5, IKZF1, IL17D, IL17RB, IL17RC, IL27RA, IL2RA, IL36RN, IMPDH1, INKA2, INO80E, INPP1, INPP4A, INSL6, INSRR, INTS4, IPO4, IPO8, IRX6, ISG20L2, ISY1, ISY1-RAB43, ITGA5, ITGB3, ITPA, ITPKB, ITSN2, IZUMO1, IZUMO2, JAG1, JAK2, JDP2, JOSD2, JPH1, KALRN, KAT2B, KATNB1, KCNA5, KCNAB2, KCNH8, KCNIP4, KCTD13, KCTD18, KDM2A, KDM4A, KHDRBS2, KIDINS220, KIF26A, KIF27, KIFC1, KIR2DL4, KIR3DL1, KIR3DL3, KLHDC7A, KLHL20, KLHL25, KLHL35, KLK14, KRABD1, KRT5, KRT81, KRT83, KRT86, KRTAP13-4, KRTAP15-1, KRTAP19-1, KRTAP19-3, KRTAP19-4, LEPROTL1, LGALS13, LILRA4, LIPT1, LMBR1, LMTK2, LNPEP, LPCAT2, LRCH3, LRFN3, LRMDA, LRPAP1, LRRC31, LRRC34, LRRC40, LRRC7, LRRFIP2, LSM1, LSM14A, LSM2, LST1, LTA, LTBP2, LY6G5B, LY6G6C, LY75, LY75-CD302, LYL1, LYPD3, LYPD6B, LYRM9, LYST, MAB21L3, MACIR, MAD2L2, MAGI2, MAGI3, MALT1, MAN2A2, MAP3K8, MAPK3, MAPKBP1, MARCHF4, MARCHF7, MBIP, MBP, MCM3, MED8, MEGF11, MEN1, METTL14, METTL23, METTL25B, METTL2B, MFGE8, MFHAS1, MFN1, MFSD2B, MGAT1, MICA, MICB, MIEF2, MIS12, MITD1, MLH1, MLH3, MLN, MMP26, MORN1, MOSMO, MOV10, MPHOSPH6, MPIG6B, MPL, MPP4, MRPL30, MRPL39, MRPL9, MS4A15, MS4A3, MS4A7, MSANTD1, MSH5, MSRA, MSRB3, MT4, MTMR12, MTMR2, MUC12, MUC15, MX1, MX2, MYBPC2, MYCBP, MYH14, MYNN, MYO16, MYO3A, MYORG, MYOZ2, NALF1, NAT16, NAV1, NBEA, NCALD, NCBP1, NCOA2, NDC80, NDUFAF1, NDUFB7, NDUFV1, NECAP2, NECTIN1, NEK9, NELFE, NEU1, NEURL1B, NFKBIL1, NFYC, NHLRC1, NHLRC2, NIBAN2, NIN, NIPAL4, NKX2-6, NOMO2, NOP14, NOP56, NOTCH4, NOVA2, NPTX2, NR1D1, NRBP2, NRL, NTF3, NUCB1, NUDT2, NUGGC, NUSAP1, NYAP2, OAF, OAS2, OIP5, OLFML3, OPN1SW, OPN5, OR10H2, OR10H3, OR10H5, OR10R2, OR13D1, OR2A5, OR2C1, OR2V2, OR4A47, OR5AC2, OR6C74, OR6K3, OR6N1, OR6P1, OR6Y1, OR7A17, OR7A5, ORM2, ORMDL1, OSBPL2, OSGEPL1, OTX1, P2RX4, P3H1, PABPN1L, PADI1, PAH, PAIP2B, PASK, PATE1, PBX2, PCK2, PCMTD2, PCNP, PCSK9, PCYOX1, PCYT1A, PDE8A, PDZD9, PDZRN3, PEX11G, PFDN6, PGM3, PGPEP1, PHETA1, PHF20L1, PHTF1, PIAS4, PIBF1, PICK1, PIGB, PINX1, PJA2, PKIB, PKP4, PLAA, PLEKHA1, PLIN2, PLN, PLPP6, PLPPR3, PMS1, PNPLA6, POC1B-GALNT4, POLR1B, POLR2F, POLR2H, POMK, PON2, POSTN, POU3F2, POU5F1, PPHLN1, PPIC, PPP1R14B, PPP1R7, PPP2R2A, PPP3CC, PPP4C, PPP4R1, PPP4R4, PPP6R3, PRB2, PRB4, PRC1, PRDM1, PRDM2, PRDX5, PREB, PRKCZ, PRORP, PRP4K, PRR18, PRRC2A, PRRT3, PRSS57, PRTN3, PSAPL1, PSAT1, PSMA6, PSMB8, PSMB9, PSMC4, PSMD2, PSME2, PSME4, PSORS1C1, PSTK, PTCHD3, PTPN11, PTPN2, PTPN22, PTPRF, PUF60, PUS10, RAB27A, RAET1E, RALBP1, RAP1A, RAPGEF2, RAPH1, RASGRP1, RAVER2, RBBP5, RBM12B, RBM28, RBM33, RCCD1, REC8, REL, REM1, RETREG2, RFTN1, RGL2, RGPD1, RGR, RGS6, RHBDD3, RHBDF2, RHBDL2, RHOG, RHPN1, RIC1, RIIAD1, RING1, RLIG1, RNF168, RNF31, RNF39, ROBO2, RPA3, RPH3A, RPH3AL, RPL17, RPL37A, RPP21, RPS18, RPS3, RPS6KA4, RRAGC, RSBN1, RSF1, RSPH14, RTF1, RTP2, RWDD2A, RXFP2, RYR3, SALL4, SAMD5, SAMD7, SARS1, SAXO4, SBF2, SBNO2, SCN4A, SCN9A, SCRIB, SDHAF4, SDR16C5, SEC23B, SEC61B, SEMA4D, SERPINA10, SERPINE1, SETD4, SETD5, SEZ6L2, SFTA2, SFTPA2, SGSH, SH2B3, SH2D4B, SH3GLB1, SIGLEC1, SIGLEC11, SIT1, SKIC2, SLC14A2, SLC16A8, SLC1A2, SLC22A15, SLC25A15, SLC26A1, SLC26A11, SLC2A2, SLC30A9, SLC35F6, SLC38A9, SLC39A14, SLC44A4, SLC4A10, SLC4A4, SLCO3A1, SLIT1, SLX4, SMARCD3, SMC2, SMCR8, SMIM19, SMURF2, SNRPB, SNRPG, SNX2, SNX24, SORBS3, SOX10, SOX21, SOX7, SPEF2, SPINT3, SPMAP2L, SPPL2A, SPRED2, SPRY4, SRP54, SRRM5, SRSF11, ST7L, STAP2, STARD4, STIM1, STK32A, STMN2, STT3A, STYK1, SUOX, SWAP70, SYDE1, SYNGAP1, SYT16, SZT2, TAC1, TAFA3, TAOK1, TAOK2, TAP1, TAP2, TAPBP, TARS3, TAS2R1, TBC1D1, TBC1D10B, TBC1D28, TBC1D8, TBCK, TBKBP1, TBX21, TBXA2R, TCF19, TCF23, TEC, TEK, TENT4A, TEP1, TEX35, TFRC, THAP7, THPO, THSD7A, TIGIT, TIMCC, TIMM10B, TINAG, TIPARP, TJP3, TLCD3B, TLR4, TM4SF19, TM9SF1, TMC8, TMCO1, TMED10, TMEM130, TMEM171, TMEM175, TMEM192, TMEM219, TMEM233, TMEM237, TMEM33, TMEM41B, TMEM44, TMEM51, TMEM52, TMEM67, TMEM95, TMPPE, TMTC3, TMTC4, TNFSF15, TNKS, TNPO1, TNXB, TOB1, TOP1MT, TOP3A, TPPP2, TRAPPC2L, TRARG1, TRIM10, TRIM15, TRIM26, TRIM3, TRIM31, TRIM39-RPP21, TRIM40, TRIM49D1, TRIML1, TRIP4, TRMT10C, TRPS1, TSBP1, TSC22D2, TSGA10, TSKU, TSLIG2, TSPAN11, TSPAN32, TSPYL5, TSR3, TSTD2, TUBB8B, TUFT1, TWF1, TYROBP, UBE2E3, UBE3D, UBQLN3, UBXN2A, UBXN7, UCMA, UGCG, UMAD1, UNC45A, UNC50, UNC5C, UNC79, UNG, UPP1, USP24, USP31, USP34, USP54, UVRAG, VARS1, VAX2, VGLL4, VN1R2, VPS11, VPS33B, VPS52, VRK3, VSIR, VWA7, WDCP, WDR1, WDR11, WDR46, WFDC12, WFDC5, WFDC8, WFIKKN2, WHR1, WNT2B, WSB1, XKR6, XPA, XPNPEP1, XPO1, XPO4, XRCC1, XRCC5, ZBED11, ZBTB22, ZBTB41, ZBTB43, ZBTB5, ZC2HC1C, ZCCHC24, ZCRB1, ZDHHC7, ZEB2, ZFAND2B, ZFP28, ZFPM2, ZNF22, ZNF248, ZNF25, ZNF277, ZNF32, ZNF385B, ZNF428, ZNF429, ZNF431, ZNF432, ZNF441, ZNF443, ZNF444, ZNF470, ZNF471, ZNF473, ZNF474, ZNF516, ZNF614, ZNF618, ZNF638, ZNF639, ZNF696, ZNF783, ZNF80, ZNF800, ZNF813, ZNF839, ZNF841, ZNF92, ZSCAN32, ZSWIM4, ZWINT

Column: 10238_2025_1985_MOESM1_ESM.xlsx-Table_S9-Unnamed_9
Genes (1072): AASS, ABCF2, ABHD16A, ABI2, ABR, ACE, ACKR2, ACRV1, ACSS3, ACTN1, ACTR3, ACTRT3, ACYP1, ADAM19, ADAM7, ADD3, ADGRE2, ADPRHL1, AFF3, AGAP1, AGMO, AIF1, AKAP13, AKR1C1, ALDOA, ALOX5AP, ANKAR, ANKEF1, ANKRD1, ANKRD13C, ANKRD55, ANKRD61, ANO5, ANP32A, ANTXR2, AP4B1, APBA1, APOA5, APOM, APRT, AQP2, ARCN1, ARFIP2, ARGLU1, ARHGAP42, ARHGEF10L, ARHGEF17, ARHGEF39, ARHGEF4, ART1, ASB3, ASL, ASNSD1, ASPHD1, ASPM, ASPRV1, ATAD2B, ATF6B, ATF7IP, ATG4C, ATP2A2, ATP5PO, ATP6V1G2, ATP6V1H, ATRNL1, ATXN1, ATXN2, B3GALT4, B3GAT1, BAG4, BAG6, BAIAP3, BANP, BARHL2, BAZ2B, BCAP29, BCL2L15, BCL2L2, BCL6, BEND4, BHLHE41, BLK, BLVRA, BORA, BPIFB4, BRD2, BRD7, BROX, BSND, BTBD16, BTBD8, BTG2, BTN3A1, BTNL2, BZW1, C10orf88, C11orf21, C14orf180, C17orf67, C1GALT1, C1QTNF8, C1orf185, C1orf21, C2, C20orf96, C22orf23, C2orf15, C2orf76, C4BPA, C6orf47, C9orf57, CAAP1, CACNA1D, CACNA1I, CACTIN, CADM4, CALCOCO2, CALU, CAPN10, CAPN7, CAPNS2, CAPZA1, CARD14, CBLB, CC2D2A, CCDC107, CCDC110, CCDC149, CCDC38, CCDC54, CCDC63, CCDC88B, CCHCR1, CCNJL, CCR4, CCR9, CD302, CD40, CD44, CD72, CD83, CDADC1, CDC14B, CDCA8, CDCP1, CDH18, CDH6, CDIPT, CDSN, CDT1, CEL, CELF4, CENPA, CENPL, CEP57, CFAP77, CFB, CFI, CHCHD4, CHEK1, CHMP4A, CHMP4B, CHPF2, CHRD, CIAPIN1, CIBAR1, CIMIP2C, CINP, CLCN2, CLDN18, CLDND1, CLEC3A, CLPB, CLSTN3, CNBP, CNPPD1, CNR1, CNTLN, COA1, COA5, COG5, COL12A1, COL18A1, COL22A1, COL7A1, COPRS, COQ9, CORO1A, CPLX2, CPNE9, CRB1, CRB3, CREB5, CRELD1, CRLF3, CRYBA1, CRYBB2, CSHL1, CSNK2A3, CSNK2B, CSRP3, CTDSP1, CTLA4, CTNNBL1, CUBN, CUZD1, CYP21A2, CYP27A1, CYP4F2, CYP8B1, DACT3, DARS2, DAXX, DBNL, DCAF10, DCAF11, DCLRE1B, DCT, DCTN6, DDX31, DDX39B, DEFB119, DEFB121, DEFB123, DEFB124, DEFB134, DEGS1, DENND4C, DENND5A, DERL2, DGAT2, DGKE, DGKQ, DHRS11, DHX33, DIAPH1, DLGAP1, DNAI1, DNAJC15, DNAJC21, DNASE1, DNHD1, DNM3, DOC2A, DOCK4, DOK4, DOP1A, DPH7, DPP4, DPY19L3, DRD2, DTX4, DUS4L, DYNAP, DYNC1I2, EBLN1, ECI2, EDARADD, EDEM3, EDIL3, EFCAB3, EGR2, EHMT2, EI24, EIF2AK1, EIF2B2, EIF4E1B, EIF4G1, ELAVL2, ELOVL1, EMC3, EMC9, EML2, ENHO, ENTHD1, ENTREP1, EPB41L4B, EPHA8, EPM2AIP1, EPPIN, EPPIN-WFDC6, EPPK1, ERAP1, ERAP2, ERCC6L2, ETV3, EVPLL, F2RL1, F2RL3, FAAP20, FAM135A, FAM167A, FAM217A, FAM228A, FAM228B, FAM24A, FAM24B, FAM53A, FAXC, FBN1, FBXL22, FBXL5, FBXO28, FBXO40, FCAMR, FCN2, FEZ1, FGGY, FILIP1, FITM1, FKBP1B, FKBP3, FKTN, FOXE3, FOXP2, FREM2, FSD1L, GADD45A, GALNT11, GALNT2, GALNT4, GALNT9, GALNTL6, GALR1, GARIN1A, GAS7, GATA5, GDPD3, GGNBP2, GH1, GIMAP7, GIMAP8, GIPC3, GJA3, GJA9, GJD2, GLB1, GLDC, GLI2, GLT8D2, GNAZ, GNB4, GNPTG, GOLGB1, GPC1, GPC6, GPN3, GPR153, GPR75, GPRC5A, GRAMD2B, GRHPR, GRID2, GRIP1, GRK4, GRK7, GRM5, GSR, GSTM2, GSTP1, GTF3C5, GTPBP4, GULP1, H2BC5, HASPIN, HBG2, HDAC3, HDDC3, HDGF, HELB, HEMK1, HERC1, HERC2, HIBCH, HIC2, HID1, HILPDA, HIPK4, HLA-B, HLA-DMA, HLA-DMB, HLA-DOA, HLA-DPA1, HLA-DPB1, HLA-DQA1, HLA-DQA2, HLA-DQB1, HLA-DRA, HLA-DRB1, HLA-DRB5, HM13, HOMER2, HOXA13, HPN, HRK, HS3ST1, HS3ST4, HSPA12B, HSPA1A, HSPA1L, HTR5A, HTR7, HTT, HYI, ICAM3, ICE2, IDH3B, IDUA, IFI27, IFI27L1, IFNG, IFT38, IFT46, IFT74, IGFBP5, IKZF1, IL17D, IL17RB, IL17RC, IL27RA, IL2RA, IL36RN, IMPDH1, INKA2, INO80E, INPP1, INPP4A, INSL6, INSRR, INTS4, IPO4, IPO8, IRX6, ISG20L2, ISY1, ISY1-RAB43, ITGA5, ITGB3, ITPA, ITPKB, ITSN2, IZUMO1, IZUMO2, JAG1, JAK2, JDP2, JOSD2, JPH1, KALRN, KAT2B, KATNB1, KCNA5, KCNAB2, KCNH8, KCNIP4, KCTD13, KCTD18, KDM2A, KDM4A, KHDRBS2, KIDINS220, KIF26A, KIF27, KIFC1, KIR2DL4, KIR3DL1, KIR3DL3, KLHDC7A, KLHL20, KLHL25, KLHL35, KLK14, KRABD1, KRT5, KRT81, KRT83, KRT86, KRTAP13-4, KRTAP15-1, KRTAP19-1, KRTAP19-3, KRTAP19-4, LEPROTL1, LGALS13, LILRA4, LIPT1, LMBR1, LMTK2, LNPEP, LPCAT2, LRCH3, LRFN3, LRMDA, LRPAP1, LRRC31, LRRC34, LRRC40, LRRC7, LRRFIP2, LSM1, LSM14A, LSM2, LST1, LTA, LTBP2, LY6G5B, LY6G6C, LY75, LY75-CD302, LYL1, LYPD3, LYPD6B, LYRM9, LYST, MAB21L3, MACIR, MAD2L2, MAGI2, MAGI3, MALT1, MAN2A2, MAP3K8, MAPK3, MAPKBP1, MBIP, MBP, MCM3, MED8, MEGF11, MEN1, METTL14, METTL23, METTL25B, METTL2B, MFGE8, MFHAS1, MFN1, MFSD2B, MGAT1, MICA, MICB, MIEF2, MIS12, MITD1, MLH1, MLH3, MLN, MMP26, MORN1, MOSMO, MOV10, MPHOSPH6, MPIG6B, MPL, MPP4, MRPL30, MRPL39, MRPL9, MS4A15, MS4A3, MS4A7, MSANTD1, MSH5, MSRA, MSRB3, MT4, MTMR12, MTMR2, MUC12, MUC15, MX1, MX2, MYBPC2, MYCBP, MYH14, MYNN, MYO16, MYO19, MYO3A, MYORG, MYOZ2, NAA60, NALF1, NAT16, NAV1, NBEA, NCALD, NCBP1, NCOA2, NDC80, NDUFAF1, NDUFB7, NDUFV1, NECAP2, NECTIN1, NEK9, NELFE, NEU1, NEURL1B, NFKBIL1, NFYC, NHLRC1, NHLRC2, NIBAN2, NIN, NIPAL4, NKX2-6, NOMO2, NOP14, NOP56, NOTCH4, NOVA2, NPTX2, NR1D1, NRBP2, NRL, NTF3, NUCB1, NUDT2, NUGGC, NUSAP1, NYAP2, OAF, OAS2, OIP5, OLFML3, OPN1SW, OPN5, OR10A6, OR10H2, OR10H3, OR10H5, OR10R2, OR10X1, OR13D1, OR2A5, OR2C1, OR2V2, OR4A47, OR51F1, OR52R1, OR5AC2, OR6C74, OR6K3, OR6N1, OR6P1, OR6Y1, OR7A17, OR7A5, ORM2, ORMDL1, OSBPL2, OSGEPL1, OTX1, P2RX4, P3H1, PABPN1L, PADI1, PAH, PAIP2B, PASK, PATE1, PBX2, PCK2, PCMTD2, PCNP, PCSK9, PCYOX1, PCYT1A, PDE8A, PDZD9, PDZRN3, PEX11G, PFDN6, PGM3, PGPEP1, PHETA1, PHF20L1, PHTF1, PIAS4, PIBF1, PICK1, PIGB, PIGW, PINX1, PJA2, PKIB, PKP4, PLAA, PLEKHA1, PLIN2, PLN, PLPP6, PLPPR3, PMS1, PNPLA6, POC1B-GALNT4, POLR1B, POLR2F, POLR2H, POMK, PON2, POSTN, POU3F2, POU5F1, PPHLN1, PPIC, PPP1R14B, PPP1R7, PPP2R2A, PPP3CC, PPP4C, PPP4R1, PPP4R4, PPP6R3, PRB2, PRB4, PRC1, PRDM1, PRDM2, PRDX5, PREB, PRKCZ, PRORP, PRP4K, PRR18, PRRC2A, PRRT3, PRSS50, PRSS57, PRTN3, PSAPL1, PSAT1, PSMA6, PSMB8, PSMB9, PSMC4, PSMD2, PSME2, PSME4, PSORS1C1, PSTK, PTCHD3, PTPN11, PTPN2, PTPN22, PTPRF, PUF60, PUS10, RAB27A, RAET1E, RALBP1, RAP1A, RAPGEF2, RAPH1, RASGRP1, RAVER2, RBBP5, RBM12B, RBM28, RBM33, RCCD1, REC8, REL, REM1, RETREG2, RFTN1, RGL2, RGPD1, RGR, RGS6, RHBDD3, RHBDF2, RHBDL2, RHOG, RHPN1, RIC1, RIIAD1, RING1, RLIG1, RNF168, RNF31, RNF39, ROBO2, RPA3, RPH3A, RPH3AL, RPL17, RPL37A, RPP21, RPS18, RPS3, RPS6KA4, RRAGC, RSBN1, RSF1, RSPH14, RTF1, RTP2, RWDD2A, RXFP2, RYR3, SALL4, SAMD5, SAMD7, SAXO4, SBF2, SBNO2, SCN4A, SCN9A, SCRIB, SDHAF4, SDR16C5, SEC23B, SEC61B, SEMA4D, SERPINA10, SERPINE1, SETD4, SETD5, SEZ6L2, SFTA2, SFTPA2, SGSH, SH2B3, SH2D4B, SH3GLB1, SIGLEC1, SIGLEC11, SIT1, SKIC2, SLC14A2, SLC16A8, SLC1A2, SLC22A15, SLC25A15, SLC26A1, SLC26A11, SLC2A2, SLC30A9, SLC35F6, SLC38A9, SLC39A14, SLC44A4, SLC4A10, SLC4A4, SLCO3A1, SLIT1, SLX4, SMARCD3, SMC2, SMCR8, SMIM19, SMURF2, SNRPB, SNRPG, SNX2, SNX24, SORBS3, SOX10, SOX21, SOX7, SPEF2, SPINT3, SPMAP2L, SPPL2A, SPRED2, SPRY4, SRP54, SRRM5, SRSF11, ST7L, STAP2, STARD4, STIM1, STK32A, STMN2, STT3A, STYK1, SUOX, SWAP70, SYDE1, SYNGAP1, SYT16, SZT2, TAC1, TAFA3, TAOK1, TAOK2, TAP1, TAP2, TAPBP, TARS3, TAS2R1, TBC1D1, TBC1D10B, TBC1D28, TBC1D8, TBCK, TBKBP1, TBX21, TBXA2R, TCF19, TCF23, TEC, TEK, TENT4A, TEP1, TEX35, TFRC, THAP7, THPO, THSD7A, TIGIT, TIMCC, TIMM10B, TINAG, TIPARP, TJP3, TLCD3B, TLR4, TM4SF19, TM9SF1, TMC8, TMCO1, TMED10, TMEM130, TMEM171, TMEM175, TMEM192, TMEM219, TMEM233, TMEM237, TMEM33, TMEM41B, TMEM44, TMEM51, TMEM52, TMEM67, TMEM95, TMPPE, TMTC3, TMTC4, TNFSF15, TNKS, TNPO1, TNXB, TOB1, TOP1MT, TOP3A, TPPP2, TRAPPC2L, TRARG1, TRIM10, TRIM15, TRIM26, TRIM3, TRIM31, TRIM39-RPP21, TRIM40, TRIM49D1, TRIML1, TRIP4, TRMT10C, TRPS1, TSBP1, TSC22D2, TSGA10, TSKU, TSLIG2, TSPAN11, TSPAN32, TSPYL5, TSR3, TSTD2, TUFT1, TWF1, TYROBP, UBE2E3, UBE3D, UBQLN3, UBXN2A, UBXN7, UCMA, UGCG, UMAD1, UNC45A, UNC50, UNC5C, UNC79, UNG, UPP1, USP24, USP31, USP34, USP54, UVRAG, VARS1, VAX2, VGLL4, VN1R2, VPS11, VPS33B, VPS52, VRK3, VSIR, VWA7, WDCP, WDR1, WDR11, WDR46, WFDC12, WFDC5, WFDC8, WFIKKN2, WHR1, WNT2B, WSB1, XKR6, XPA, XPNPEP1, XPO1, XPO4, XRCC1, XRCC5, ZBED11, ZBTB22, ZBTB41, ZBTB43, ZBTB5, ZC2HC1C, ZCCHC24, ZCRB1, ZDHHC7, ZEB2, ZFAND2B, ZFP28, ZFPM2, ZNF22, ZNF248, ZNF25, ZNF277, ZNF32, ZNF385B, ZNF428, ZNF429, ZNF431, ZNF432, ZNF441, ZNF443, ZNF444, ZNF470, ZNF471, ZNF473, ZNF474, ZNF516, ZNF614, ZNF618, ZNF638, ZNF639, ZNF696, ZNF783, ZNF80, ZNF800, ZNF813, ZNF839, ZNF841, ZNF92, ZNHIT3, ZSCAN32, ZSWIM4, ZWINT

Column: 10238_2025_1985_MOESM1_ESM.xlsx-Table_S10-Table_S10_MAGMA_analysis_of_GA_with_information_from_GTEx_v8_data
Genes (888): A1CF, AADAT, AAGAB, AASS, ABCA6, ABCD2, ABCF2, ABCG2, ABHD1, ABHD17B, ACAD10, ACAD11, ACBD3, ACSM2A, ACSM3, ACSS2, ACVR2A, ADAMTSL1, ADORA2B, AGAP1, AGMO, AHSP, ALDH16A1, AMN, ANKDD1A, ANKH, ANKRD22, ANKRD34B, ANKRD36C, ANO4, ANO8, ANXA13, AOC1, AP1B1, AP3M2, APBB1, AQP4, ARFGEF1, ARHGAP10, ARHGAP9, ARHGDIB, ARHGEF37, ARID5A, ARK2N, ARMH3, ARNT2, ARRDC2, ASAH2, ASAH2B, ASB10, ASB14, ASB6, ASIP, ASPH, ASPHD1, ASTL, ATAD3A, ATG9B, ATM, ATP10B, ATP2A1, ATP4A, ATP6V0D2, AZU1, B3GALT2, B3GALT4, BAALC, BABAM1, BACE1, BBS9, BCKDHB, BCL2, BDH2, BDKRB1, BFSP1, BICDL2, BLMH, BLTP3A, BLZF1, BNIP5, BOK, BORCS5, BRD1, BRMS1, C11orf21, C11orf65, C12orf71, C15orf40, C16orf96, C1QTNF9B, C1RL, C20orf96, C2CD4D, C2orf42, C2orf78, C4BPA, C6orf52, C9orf50, CABCOCO1, CACFD1, CACNG7, CADM1, CAMK1G, CASD1, CASP7, CASP9, CATSPER1, CATSPERB, CBR4, CCDC110, CCDC136, CCDC158, CCDC181, CCDC198, CCL1, CCL13, CCN4, CD19, CD2AP, CDC73, CDCA7L, CDH23, CDH7, CELA2B, CENPE, CENPW, CEP350, CEP85, CEP97, CERKL, CERS1, CFAP210, CFAP46, CFAP95, CGNL1, CHCHD5, CHD2, CHD7, CHIA, CHPF2, CHST11, CIMAP2, CIMIP6, CKAP4, CKMT2, CLASRP, CLCA4, CLCNKB, CLDND1, CLMN, CLSTN1, CMKLR1, CNIH2, CNTN3, CNTNAP3, COL10A1, COL12A1, COLEC10, COMMD4, CORO2A, COTL1, COX6A1, CPD, CPEB2, CPXM1, CPZ, CRACD, CREBL2, CRIPTO, CRK, CRLF1, CRLS1, CSMD1, CSNK2A3, CSPP1, CSRP2, CST9L, CSTPP1, CTR9, CYGB, CYP2B6, CYP7A1, DAXX, DBT, DCAF1, DCAF15, DCLK3, DCTD, DCUN1D3, DDC, DDX43, DDX56, DEFB132, DENND4A, DEPDC5, DGAT2, DGCR6L, DHH, DHX15, DIPK2A, DMXL1, DNAI7, DNAJC10, DNAJC13, DNAJC16, DNAJC3, DNAL1, DNLZ, DNTTIP2, DOCK3, DOCK6, DRD5, DRG1, DUSP10, DUSP11, DUSP16, DUSP2, DYNLL1, DYNLRB1, EBI3, EDRF1, EEPD1, EFCAB11, EFCAB5, EFCAB6, EGLN1, EIF2AK2, EIF2B4, EIF4A1, EIF4ENIF1, ELFN1, EMILIN2, EMP1, EMSY, ENGASE, ENPP4, ENPP5, EPAS1, ERI2, ERO1B, ETV3, EXTL1, FAH, FAHD2A, FAM120B, FAM131C, FAM168A, FAM20C, FAM53B, FAP, FAR1, FARS2, FAXDC2, FBLIM1, FBN2, FBXL13, FBXO22, FCER1A, FERMT2, FGD3, FGF4, FGF9, FGFR1OP2, FHOD3, FIGNL1, FLT4, FNDC4, FOXE1, FRMD4B, FRY, FSAF1, FXR2, FYB1, FYN, GAL3ST3, GALNT18, GALNT4, GALNT5, GAS2L3, GATC, GCA, GCKR, GCOM1, GDF1, GEMIN5, GFER, GGH, GGN, GGT7, GJA9, GLCE, GLI1, GLP2R, GMDS, GMIP, GNG7, GNPAT, GOLIM4, GOSR1, GPAT2, GPATCH11, GPATCH8, GPR107, GPR137B, GPR139, GPR142, GPR55, GPR65, GPR78, GPRC5D, GRHPR, GRK1, GSS, GTF3C2, GUCY1B1, H2BC4, HAUS1, HDAC2, HDDC2, HDGF, HEATR5B, HESX1, HGFAC, HIVEP2, HLA-DPB1, HMGCS2, HMX1, HNF4A, HOXB2, HOXB7, HOXB9, HPS4, HRK, HS2ST1, HS6ST3, HSBP1, HSPH1, HTR6, IFFO2, IFI44, IFITM5, IFT172, IFT57, IFT80, IGDCC3, IGFBP3, IGSF8, IGSF9, IKZF1, IL17RA, IL17RD, IL1R2, IL1RAP, IL20RB, IL2RA, IL5, IMP3, INHBE, INO80E, INSYN2A, IQCH, IRAG1, ITCH, ITGB3, ITPRID2, JADE2, KANK3, KCNH8, KCNIP2, KCNK10, KCNMA1, KCTD13, KDM6B, KDSR, KHDC3L, KIF18A, KIF21A, KIF5A, KLC2, KLHL38, KMT2E, KRT85, KRTAP4-7, KRTAP4-8, KRTCAP3, LACTB, LARP1, LARP7, LDHB, LGALS2, LIN7C, LIPF, LIPN, LMBR1L, LMBRD1, LMO7, LPAR2, LPIN3, LRRC17, LRRC38, LRRC39, LRRC4, LRRC4B, LRRC74A, LST1, LTA4H, LYPD1, LYPLAL1, LYVE1, LZTS1, MAD2L1BP, MALT1, MAML3, MAN1A2, MAN2A2, MAN2C1, MAP1LC3A, MAP2K4, MAP2K5, MAP3K9, MAPKAPK3, MARCHF1, MARS1, MATK, MAVS, MBD5, MECOM, MED13L, MED21, MEPE, METTL15, METTL25B, MFAP3L, MFSD12, MGRN1, MLLT3, MPDU1, MPV17, MRAS, MRPL22, MRPL24, MRPL37, MRPS25, MS4A15, MSH4, MTMR12, MTRES1, MTSS2, MUC22, MVB12A, MYB, MYCBP, MYMK, MYO16, MYO1C, MYO1E, MYOG, MYZAP, NCAPH, NCKAP5, NCOA6, NCOR1, NCR1, NDUFS4, NDUFV3, NEDD4L, NEDD9, NEIL1, NFAT5, NHERF2, NINJ2, NIPSNAP3A, NKD1, NKX2-5, NLK, NLRP1, NLRP10, NLRP13, NLRP7, NME9, NOB1, NOBOX, NOL10, NOL7, NOX3, NOXO1, NPAT, NPHP3, NPM3, NPW, NQO1, NR1H4, NR1I2, NR2C2, NRBP1, NRF1, NRG4, NRXN3, NSRP1, NT5C3A, NTMT1, NTN1, NUDT19, NUDT3, NUMBL, NUP214, NUTM2F, OGA, OGFR, OOEP, OR52D1, OR52H1, OR5P3, OR6P1, ORAI2, ORC4, OTUD3, OVCH1, OVOL1, OVOL2, P2RX5, P2RY6, PACS1, PACSIN1, PAFAH2, PALMD, PAN2, PAQR5, PARD6B, PARD6G, PBX4, PBXIP1, PCSK4, PCYOX1, PDE1A, PDE6C, PDE9A, PDZRN3, PDZRN4, PEMT, PEX1, PFDN2, PFDN6, PGPEP1, PHF2, PHIP, PHOSPHO2, PI16, PI4KA, PIGL, PIGP, PIGU, PIH1D1, PIK3C2B, PIPOX, PISD, PITX2, PKD2, PKD2L1, PLA2G5, PLAT, PLCB2, PMVK, PNISR, PNMA1, POC1B-GALNT4, PODN, POGLUT3, POLR2E, POLR2M, POLR3B, POM121L12, POP1, POP5, POU2F3, PPM1G, PPM1K, PPP1R14D, PPP2R2C, PPP2R3A, PPP4R4, PRC1, PRCD, PRL, PRNP, PRR14L, PRR30, PRSS37, PSAT1, PSEN2, PSKH2, PSMB8, PTGR3, PTPN9, PTPRU, PUS10, QPCTL, R3HDML, RAB18, RAB1B, RAB28, RAB38, RABEP2, RAD50, RAD54L2, RAI1, RANBP9, RAP1GDS1, RASGRP3, RBFA, RBM11, RBM46, RBP5, REEP6, RELCH, RELT, REXO5, RFLNB, RFPL1, RFX1, RFX3, RGL2, RHBDF1, RHBDL2, RHOC, RIC3, RNF141, RNF185, RNF2, RP9, RPL28, RPL39L, RPRM, RPS10-NUDT3, RPS27L, RPS28, RRAGC, RSPO3, RSU1, SAMD13, SASS6, SAT2, SBK1, SBSN, SCARA3, SCIMP, SEC24B, SEC31A, SENP3, SEPTIN10, SERAC1, SERBP1, SERPINA10, SF3B2, SF3B3, SFI1, SFMBT1, SGCE, SH3BGRL3, SHBG, SIGLEC7, SIN3A, SIPA1L1, SKOR1, SLC17A1, SLC17A3, SLC17A4, SLC22A11, SLC22A12, SLC24A1, SLC25A16, SLC25A48, SLC26A4, SLC27A6, SLC2A9, SLC38A1, SLC38A2, SLC38A4, SLC41A2, SLC43A3, SLC47A1, SLC4A1, SLC61A1, SLC6A4, SLC71A1, SLC7A1, SLC8A1, SLC9A3, SLC9B2, SLIT2, SMARCD3, SMC4, SMCHD1, SNAP29, SNRPG, SNTN, SNUPN, SNX17, SNX19, SOD3, SOWAHC, SOX15, SPATA16, SPMIP9, SPNS2, SPOP, SPP1, SPRTN, SPTAN1, SRPK2, SRSF9, SSH2, ST3GAL5, ST6GALNAC2, STARD7, STRN, STUM, STX7, STXBP1, SUB1, SYDE2, SYNGR3, SYT16, TAAR5, TAC1, TACC1, TAF1B, TAGLN2, TAOK2, TAP1, TAPBP, TBATA, TBC1D22B, TBC1D32, TBX2, TCAIM, TCF12, TCF23, TCIM, TCL1B, TCP11L2, TDRD12, TEAD3, TEKT1, TET1, TEX55, TGM3, THG1L, THOC3, THUMPD1, TIA1, TIAM1, TIMCC, TIMP4, TKT, TM2D1, TM4SF4, TMA16, TMEM106B, TMEM119, TMEM127, TMEM147, TMEM171, TMEM217, TMEM219, TMEM222, TMEM240, TMEM255B, TMEM59L, TMEM87B, TMIGD1, TMX4, TNFRSF11B, TNFRSF21, TNFSF11, TNFSF12, TNFSF12-TNFSF13, TNIK, TNS1, TOPAZ1, TP53INP2, TPD52L1, TPRKB, TRIM59, TRIP4, TRMT13, TRMT1L, TSNAX, TSPAN32, TSPYL4, TTC19, TTC4, TTC5, TTN, TTPA, TUBA1B, TULP1, TWIST2, TXK, TXNL4A, UBALD1, UBE2Q2, UBE2S, UBR3, UBTD1, UBTF, UBXN11, UGGT2, UGT2A1, UGT2A2, UNC45A, UNC45B, UQCC2, UQCRFS1, USHBP1, USP24, USP34, USP50, USP6, UTS2, VAC14, VCAN, VDAC2, VIT, VSIR, WASHC2A, WDR1, WDR4, WDR46, WIPF3, WNK2, WNT11, WNT3A, WNT5A, WNT9A, WRN, WWC1, WWP2, YTHDC1, YTHDF3, YWHAH, ZBTB22, ZC3H4, ZCCHC9, ZCWPW2, ZDHHC17, ZDHHC19, ZFP36L2, ZFYVE19, ZGRF1, ZHX3, ZMAT3, ZNF133, ZNF169, ZNF282, ZNF285, ZNF296, ZNF324, ZNF324B, ZNF398, ZNF425, ZNF429, ZNF431, ZNF432, ZNF439, ZNF441, ZNF446, ZNF493, ZNF497, ZNF513, ZNF518B, ZNF536, ZNF540, ZNF571, ZNF594, ZNF598, ZNF644, ZNF649, ZNF677, ZNF678, ZNF708, ZNF729, ZNF738, ZNF786, ZNF841, ZNF90, ZNF98, ZSWIM7
